Paper: PMC10686466
Gene lists read by software from the paper's tables and supplementary files (Rummagene). Names were converted to human gene symbols, whatever the organism studied; row order is not kept.

Column: pone.0294772.s007.xlsx-P-target; pone.0294772.s002.xlsx-TOTAL-Unnamed_1; pone.0294772.s002.xlsx-TOTAL-involving_target
Caption: resulted probability vector is denoted as P, and its values are as shown in **S7 Table**  AD-target associations vector P.(XLSX)  Click here for additional data file
Genes (716): DCK, MAPK9, HTR1A, GCG, F11, ACHE, BAD, IFNB1, FOS, CD274, GCLC, WDR7, GZMB, HMOX1, RIPK1, PRSS3, GABRA3, STAT1, PRKCE, TMPRSS9, MS4A2, ID2, ICAM1, CDK1, TMPRSS3, PRSS36, ACR, EGFR, LRIG1, CDKN1A, KLK4, BMP2, PRSS22, ACTA2, NCOA1, PTGER3, SMAD2, PRSS57, SOD3, GZMA, F12, CALCOCO2, PRSS58, MDM2, MAPK8, NOS3, KLK6, BATF2, JAK3, ENC1, HABP2, KHDRBS1, S100B, F2RL1, PSMB5, CCL27, CXCL2, LPA, CSF2, GFAP, TMPRSS11F, KCNK10, SERPINE1, MAPK14, VCAM1, CELA2A, PRKCD, FABP5, MYL1, MASP1, PRSS50, RXFP3, PRSS21, DIO1, FLT4, CELA2B, NPEPPS, NCF1, ADRA2C, PRKAA2, NUF2, ABCA1, KLKB1, CYP1A1, IL1A, F2, SLC2A2, PIK3CB, CTRB1, RBFOX2, AKR1B1, HDAC3, ASRGL1, PRKACA, NFKB1, KLK9, C1R, COL3A1, PTPN6, BECN1, DEPP1, AKR1C3, NES, DPEP1, PLB1, LEPR, AKR1E2, PROZ, TNF, NGF, GABRG3, BTK, MMP8, HTR1B, F2R, HMGCR, TDRD7, GRIN2A, ERCC1, SP2, PKIA, IL13, KLK7, TPSG1, PCNA, ALOX12, CTRC, HIF1A, SPOCK1, TMPRSS7, RHO, ATP6V0B, CASP9, CHRNA2, NR3C2, DRD5, PSMD3, NDUFB2, BAX, GPER1, GABRA4, GPT, ADRB2, IGF2, SLC2A4, PRSS38, ERBB3, AAGAB, HSPA4, MMP3, BIRC3, ADCYAP1, ABCG2, CXCL10, TMPRSS12, CYP4F2, EIF6, CHRNA7, PRSS37, CITED1, UCP2, MMP1, PTK2, NOTCH1, FLAD1, PRSS33, DHCR24, PDE3A, PIK3CG, HPR, MST1, DRD4, CSNK2A2, HRH1, ST14, ZHX2, PPARA, NOTCH3, NAA10, TEP1, F9, PLIN2, XDH, DRD2, SREBF2, PYY, CALM3, CDC37, PPP1R14A, PRKAB1, TMPRSS5, HAS2, PIK3C3, TPSD1, DRD1, TPT1, HTR7, APOE, HTR2C, MAP2, ASNS, BIRC5, INPPL1, PCOLCE, GBA1, EDNRA, PLAT, HBA2, ADRA2A, MAOB, INS, MAP3K5, PTGS2, PRSS27, COL6A1, SYK, MT-ND6, GZMM, LRP1, CD44, TERT, EGF, IL4, FABP1, HSP90AA1, LITAF, TJP1, ITGB5, COL1A1, CD14, APOM, DRD3, VIM, MPO, ALB, ITM2C, KLK15, NLRP3, MYC, SHH, HTR2A, PAX5, ALPP, CDC25C, IRAK4, OPRK1, ALDH1A3, ACADVL, HSPB1, IL2, PTEN, PSME3, TMPRSS11E, MMP9, CAMK2G, KLK12, CAT, SQSTM1, CA2, CTNNB1, SOAT1, CASP8, ESR2, ABCB11, RASSF1, XIAP, TMPRSS11D, JUNB, KLK13, IL1B, LPL, GABBR1, PSMD2, KLK8, ARG1, HNF1A, ENPEP, IL2RA, NAT10, NDUFV1, JAK1, EEF1E1, ATP5F1B, CYP2J2, TP53, TNFRSF1A, GRIA2, CYCS, VDAC1, PRKCB, PRSS8, CDKN2A, GZMH, FOSL1, SCN5A, HCRT, IGF1, AHR, TFAP4, PRKAA1, TNFRSF11B, ALDH3A2, DCAF5, GRIN1, WFDC2, BDNF, G6PD, CXCL8, PECAM1, KLK2, DUOX2, SERPIND1, RELA, ADH1B, CYP2C19, CCND1, PDX1, HMOX2, CDK6, VEGFA, TGFB1, SYT1, TMPRSS15, MTA3, F3, GTF2H1, KLK5, GCLM, CFLAR, SPP1, RAC1, MYBL2, GABPA, GSTM1, TYR, ADCY2, CTSD, NPM1, PIK3CA, RBP2, FOXO3, PTAFR, NFATC1, ADRA1D, PLAU, PDE10A, NUP62, GLIS3, CTRL, NFKBIA, SELE, NTRK2, MMP7, RASA1, CD24, PRSS53, ALDH2, C1RL, CFB, GLB1, APOD, PDGFA, MAOA, AGTR1, GSK3B, DYRK4, TRIM26, HSF1, TOP2B, TRPM2, CHRNA9, CSK, POLD1, PRKCA, BCL2L1, PRSS48, CASP7, GABRA1, MTA1, CORIN, ACACA, GABRA5, ETS2, MASP2, GSTP1, SOCS3, MT2A, CYP1B1, RB1, SULT1E1, RXRG, COL1A2, LTA4H, CASP3, PROC, TPSAB1, RUNX3, TIMP3, KLK10, CCL2, SLC5A5, CHRM5, C2, ALPL, CEBPB, HPN, RARA, CHUK, NR1I3, ANXA5, CXCL11, IGF1R, PRPF6, MAPK1, MAP2K7, PGP, THBD, SMAD3, CDKN2AIP, PPARD, NOS2, TCEAL1, ACTB, PYGM, CASP1, PTGS1, IFNA1, MMP13, IL17A, SLC6A2, ADRA1A, ANTXR2, MCL1, MET, FCER2, CCNA1, DNM1L, CAPN2, GDNF, CDH1, TESK1, FOSL2, HSPA5, PPP3CA, ALG5, TMPRSS6, DPP4, CFI, MGAM, IFNG, ACP3, TSC2, GABRA2, DCTN4, F7, ELK1, PRTN3, STK11, RUNX1, ITGB3, PPP5C, SREBF1, EGLN1, PTPRK, LEP, CDK2, DUSP5, IL33, GAB1, KCNMA1, MYLK3, APP, CTRB2, AKT2, OLR1, ODC1, KCNK2, PIM1, PLCG2, SELL, CDK4, CHEK1, TACR1, PTPN11, IGFBP3, CBL, NFE2L2, RXRB, ADRB1, CDKN1B, HK2, AR, CES2, BNIP3, PCSK7, OPRD1, FAS, HTR3A, IL6, CHRM4, RUNX1T1, CELA3B, FXYD2, CCK, ALOX5, CHRM1, ACAA2, CYP17A1, FN1, PARP4, MAP3K1, MAP2K4, MDK, PDE5A, NOX4, HERC5, E2F1, IL10, ACE2, F10, MIPEP, PDLIM3, LACTBL1, AKR1B10, IRAK1, TNFAIP3, PGF, NR3C1, SCD, HNF4A, RXRA, RETN, SOD1, CYP51A1, CLU, CALCR, LYZ, MAP1LC3A, CCNB1, ADH1A, PIK3CD, GABRA6, KLK11, ITGA6, GRIN3B, ASS1, IGFBP1, PDE4A, CLDN4, PLA2G4A, BAK1, ALDH3A1, KLK14, IKBKG, PTPRU, CAV1, PPARG, CHEK2, TMPRSS13, PRSS1, GSTA1, PLOD2, ECE1, NKX3-1, CTSG, ELANE, CST6, SLC6A3, BCKDHB, ADRA2B, ERBB2, FASN, MLN, PRSS12, TMPRSS11A, CRP, HGFAC, SPDEF, RUNX2, CYP1A2, EPHX2, GSTM2, LRP5, ITGAM, KCNH2, TWIST1, NCOA2, HGF, CACNA1S, APC, JUN, TMPRSS11B, HSD3B2, WEE1, IKBKB, CFD, NR1I2, C1S, OVCH1, AZU1, TLR4, LBP, UCP3, PPY, TH, SKP2, GRIA1, GRIN2D, TK1, RHOC, MAPK3, ROS1, PON1, HSD3B1, TUBB1, ABCC4, SNAI1, KLK3, CELA1, PARP1, RLN3, F11R, CD40LG, HP, CELA3A, KEAP1, PIK3R1, TOP2A, TOP1, CYP3A4, EDN1, TRPV1, CEACAM6, GZMK, TMPRSS2, SMAD7, GSTA2, ESR1, CALM2, BCL2, JAK2, CTTN, STAT3, CCND2, RAF1, COLQ, ATRNL1, PTGES2, ACSL1, SLC2A1, INSR, ALPI, POR, CHRM2, TIMP2, CYP19A1, GRIN3A, AMY2A, ISG20, PSMG1, MTOR, TNFRSF1B, ATP6V1E1, GAS6, PRSS54, ABCG1, ADH1C, PTGES, OPRM1, KLK1, HBA1, GAP43, MMP2, ROCK1, FLT1, PAM, AHSA1, ADRA1B, LRP8, DUSP11, TRAF6, PTPN1, CD33, PLA2G6, SLC6A4, TMPRSS4, KDR, PGR, AKT1, SIRT1, IRF1, E2F2, GRIN2C, MAPK10, TNFSF11, GJA1, GABRE, CMA1, GRB7, TRPV4, DNPEP, PLG, KAT6B, IL25, SRC, NQO1, CHRM3, BGLAP, G6PC1, CCNA2, SELP, NOX5, FGF2, CETP, SLPI, PRSS55

Column: pone.0294772.s002.xlsx-TCMSP-Unnamed_1; pone.0294772.s002.xlsx-TCMSP-involving_target
Caption: 6973 active ingredient-target associations involving 457 active ingredients and 731 targets, as shown in **S2 Table**  Active ingredients, targets and known active ingredient-target associations from TCMSP and HERB.(XLSX)  Click here for additional data file
Genes (373): CDK2, CHRM5, INSR, XIAP, IL1B, AKT1, ESR2, ACACA, HAS2, IL6, LACTBL1, MMP2, GSTA2, CSF2, CHEK1, IGFBP1, AHSA1, HSD3B2, PPARA, PCNA, IL4, RASSF1, TRPV1, PGP, IL13, IL2, GSTM1, MPO, FABP1, HTR2A, NUF2, NTRK2, PIK3CG, CASP3, SCD, TRPM2, PRKCD, HTR1B, HTR3A, ADCY2, ITGB5, CACNA1S, MDM2, GJA1, PTPN1, OPRM1, JAK2, F7, SELP, DRD3, PSME3, CDK4, FXYD2, ENPEP, GABRA5, OLR1, IFNA1, TDRD7, GSTM2, CXCL8, ADRA2A, NCOA1, DRD2, MMP1, GABRA1, MAP2, EIF6, NCOA2, HK2, DCAF5, ADRA1B, MAPK9, BAD, ADRB2, CCNB1, ITGB3, AHR, INS, TYR, ERBB3, PYY, CD40LG, RASA1, GABRA6, PSMD3, ACHE, DNPEP, SOAT1, CYCS, COL3A1, PRKCB, HSPB1, CHRM4, RXRG, CDK6, PTGES, SMAD7, CCND1, RHO, MMP13, FCER2, PKIA, DRD5, RUNX2, NR1I2, EGLN1, PARP1, CASP9, ADH1B, SLC6A2, PRSS3, GABRA3, TK1, CHRM2, VEGFA, SIRT1, NCF1, PLAT, NOS2, MMP3, CXCL10, CCND2, AAGAB, IL1A, HTR1A, PDE4A, AKR1C3, LEPR, NOS3, SULT1E1, TOP2B, ODC1, CETP, HNF1A, TUBB1, PAM, SERPIND1, CTSD, IGF1R, BCL2, IFNB1, DRD1, HTR7, SPDEF, RELA, ADH1A, PGF, DIO1, DUOX2, PIM1, GABRG3, XDH, LITAF, PGR, CHEK2, STAT3, PPARD, OPRD1, IL10, CDKN2AIP, BDNF, GPT, PTGS1, AGTR1, CASP7, RB1, TERT, MAPK1, IKBKG, IGF2, LBP, ALOX5, SLPI, FOSL1, CDKN1A, SELE, NOX5, ITM2C, CYP19A1, CFLAR, PLCG2, ECE1, ICAM1, FLT1, ALG5, JUN, MET, PRKACA, POR, HIF1A, ADH1C, F11R, PTEN, ACTB, GABRA2, FASN, ADRB1, PYGM, ADCYAP1, STAT1, OPRK1, CALM2, SLC2A4, CHRNA7, PPP3CA, CHRNA2, AMY2A, NPM1, CITED1, HBA2, ALB, CHUK, PDGFA, CD14, UCP3, LTA4H, HSF1, CALCR, NFKBIA, MAP2K4, NR3C1, NFATC1, ADRA1D, GSTA1, TIMP2, COL1A1, MAOA, MMP8, GSTP1, CHRM3, E2F1, SERPINE1, GABRA4, MCL1, SLC2A2, GCG, RXRB, SMAD3, IFNG, F3, E2F2, CCL2, KCNH2, IGFBP3, PRKCA, CXCL2, PARP4, ADRA2B, ACP3, ABCG2, NGF, PDE3A, GAP43, SLC2A1, HSPA5, CAV1, CYP3A4, CTRB1, ALOX12, FOS, MT-ND6, IKBKB, CCNA2, EDNRA, HSD3B1, KCNMA1, MAPK14, HMOX1, CLDN4, RAF1, EGF, PCOLCE, NR3C2, F2R, ELK1, AKR1B1, JAK3, EGFR, NPEPPS, MS4A2, CDK1, TOP1, PTGER3, LYZ, GSK3B, PLAU, APP, DRD4, HRH1, PRSS1, NFE2L2, APOD, PDE10A, ERBB2, MAPK8, MT2A, SOD1, FABP5, ACTA2, CXCL11, TIMP3, ACE2, PLIN2, PPARG, GRIA2, CASP8, BAX, BCL2L1, VCAM1, PON1, TEP1, BIRC5, EEF1E1, UCP2, NQO1, KDR, RUNX1T1, CYP1B1, TOP2A, CA2, PSMG1, TRIM26, IL2RA, SLC5A5, GABRE, CYP1A1, CAT, SPP1, HNF4A, EDN1, CYP1A2, SCN5A, CDKN1B, CCK, RXRA, ADRA2C, CASP1, APC, ESR1, MAOB, DPP4, CHRM1, RBP2, ALPI, THBD, FAS, NKX3-1, FOSL2, NR1I3, BTK, MMP9, HTR2C, PTGS2, CRP, G6PC1, LPL, FLT4, MGAM, IRF1, TGFB1, HMGCR, PDX1, PLG, MDK, HSP90AA1, MYC, GABBR1, TP53, SLC6A4, AR, SLC6A3, ATP5F1B, PRKCE

Column: pone.0294772.s002.xlsx-HERB-Unnamed_1; pone.0294772.s002.xlsx-HERB-involving_target
Genes (629): MYL1, FGF2, ACHE, KLK4, MMP9, TLR4, MAP3K5, PECAM1, DNPEP, FOS, EDNRA, TMPRSS15, SELP, CTSG, ALPL, BATF2, ROS1, DRD5, GPER1, PRSS50, COL1A1, CAMK2G, EPHX2, PDE5A, CYP1A1, TYR, GSTM1, JAK2, F2RL1, MGAM, ELANE, FOXO3, MAP2, ASS1, SLC6A3, ALDH2, CHRM2, BAX, MIPEP, CEACAM6, ECE1, MAP2K7, ACADVL, TPSAB1, CYP2J2, RXRA, PSMD2, GZMB, OLR1, SPOCK1, TGFB1, FABP1, HGF, TRAF6, LEP, RHO, CDH1, DCK, IGF2, GABRA1, DRD1, ADRB2, FAS, DEPP1, ADRA2B, ATP6V1E1, CFD, MAPK8, BCL2, POR, RB1, NLRP3, GTF2H1, TRPV1, HTR3A, AHSA1, PRSS1, ADRA2A, CTRB2, VCAM1, VIM, GBA1, ACTB, ESR2, TERT, ICAM1, TPSG1, MAPK10, MAOB, KLK11, NFATC1, CYP51A1, APOM, HTR1A, RELA, PCNA, ADCY2, HPR, IFNG, BCL2L1, PON1, PDE4A, KEAP1, PRKAB1, CDK2, PRSS38, S100B, PKIA, PRSS55, CYP3A4, CYP1B1, EGF, RASSF1, ESR1, CASP7, PLAT, CALCR, THBD, WDR7, MYBL2, EDN1, ITGA6, CELA2A, RUNX1T1, CASP3, PRKAA1, LRIG1, GZMK, PTGES2, C1RL, MLN, C1S, NCF1, JUNB, SLC6A2, PSMD3, PLA2G6, TSC2, BECN1, MMP7, BCKDHB, PARP1, CCK, HSP90AA1, JUN, SULT1E1, IGF1, PRSS57, ASNS, DRD3, PTGER3, SREBF2, PRSS22, CHUK, CCNA2, KLK3, POLD1, KHDRBS1, INPPL1, TMPRSS11A, TK1, PYGM, CXCL8, PTK2, CDK1, PRPF6, PRSS12, GAS6, F7, CTSD, IL6, OPRM1, STAT3, PRSS48, XIAP, HNF1A, MAPK3, RHOC, NR1I3, DRD4, KLK14, ENC1, HCRT, PPP1R14A, BDNF, PPP5C, SCN5A, PTEN, IL25, ALPP, INSR, CA2, HNF4A, ACSL1, PRSS54, FN1, ZHX2, CXCL11, GJA1, F9, GSTA2, APOE, ALDH3A1, CTRC, DUOX2, HPN, PRKAA2, CD33, GLIS3, DHCR24, KLK8, CAPN2, MASP2, APP, PIK3CG, BGLAP, PDE3A, ADRA2C, RUNX1, NUP62, PIM1, KLK9, NTRK2, SREBF1, BAD, UCP2, CASP9, MET, NOTCH1, RAC1, NCOA2, CELA3A, PPARG, CHRNA7, SIRT1, MTA1, AKT1, ROCK1, KDR, IL1B, CETP, WEE1, CHRM3, C2, NR3C1, ACAA2, PTGS2, PRTN3, HMOX1, SOCS3, HSD3B1, MAP3K1, PRSS8, AHR, GRIN3B, TCEAL1, CLDN4, DRD2, TP53, TH, DPEP1, GCLC, ABCG1, PLOD2, GRB7, NES, NQO1, MCL1, TOP1, F10, ABCG2, CTRL, PRSS3, VEGFA, IGFBP3, ATP6V0B, TACR1, ISG20, PCOLCE, ATRNL1, FASN, CCNB1, GSTM2, SOAT1, GZMA, CAV1, NOTCH3, CDKN1B, NR1I2, IRF1, AKT2, GRIN2A, TNFRSF1B, WFDC2, TPSD1, HK2, CHEK2, MMP2, HSD3B2, GRIN3A, GLB1, DUSP11, NR3C2, PPARA, CHRM5, SKP2, PDE10A, PSMB5, AR, CORIN, ATP5F1B, NFE2L2, RXRB, CHRNA9, ABCB11, SNAI1, OVCH1, SLPI, IL33, AZU1, PLB1, PRSS21, CELA2B, CDC37, EIF6, F2, BAK1, RUNX2, PRKCD, SOD1, PCSK7, PRSS27, GZMM, SP2, HIF1A, ABCC4, JAK1, ASRGL1, NAA10, KLK6, PTGES, PTGS1, HSPB1, TRIM26, IKBKB, RBFOX2, AMY2A, MAPK14, PIK3C3, CYCS, PROZ, GCLM, CD44, ANTXR2, KLKB1, NDUFV1, LPL, CYP1A2, PGR, RETN, IL10, HMOX2, RAF1, CRP, CYP2C19, IL17A, RLN3, SMAD3, CD274, TNFAIP3, SLC2A4, KLK5, PIK3CA, DPP4, EGFR, BIRC5, CTTN, CTRB1, TWIST1, PTPRK, SELE, PRSS58, GABRG3, DCTN4, PRKACA, HSPA5, TMPRSS4, CALCOCO2, SLC2A2, ITGAM, CES2, F12, ID2, PAX5, RUNX3, KCNK2, TRPV4, CMA1, KCNH2, IL4, IL2, GCG, TMPRSS11F, PRSS37, GRIN1, PLAU, TMPRSS11E, MMP13, LTA4H, NKX3-1, MPO, ELK1, DIO1, CFB, XDH, AKR1B1, TJP1, SYK, PDX1, GSTP1, LPA, SRC, PROC, HGFAC, HRH1, TMPRSS12, ST14, PIK3CD, ADRA1D, CASP8, SMAD2, TMPRSS3, PLG, CFI, GRIN2C, INS, CTNNB1, STAT1, MMP1, HDAC3, CHRM1, CXCL10, KCNK10, KLK10, CD40LG, PRSS33, KAT6B, NPEPPS, CALM3, TMPRSS11B, SCD, HSPA4, CBL, TOP2A, ACP3, ADRA1B, PARP4, PTPRU, HP, GDNF, SHH, CHRNA2, DYRK4, MAOA, DUSP5, SQSTM1, MTOR, TESK1, ALB, TNF, CDKN1A, TUBB1, DCAF5, IRAK1, PPP3CA, MMP3, PRSS53, PTAFR, AKR1E2, KLK15, CCNA1, KLK12, ACACA, G6PD, TFAP4, CELA3B, CITED1, GABPA, ARG1, LRP1, COL3A1, E2F2, TIMP3, TNFRSF1A, AKR1B10, HAS2, TEP1, GAP43, LYZ, CD24, PIK3R1, SYT1, TPT1, COL1A2, CCND1, BMP2, RIPK1, NCOA1, CEBPB, CSNK2A2, ERBB3, ADRA1A, NUF2, NAT10, HERC5, PDLIM3, RBP2, RXFP3, ETS2, MAP1LC3A, C1R, MAPK1, CCL2, PIK3CB, PPY, CXCL2, PAM, CYP4F2, BIRC3, MYC, SPP1, TMPRSS11D, ALOX5, DNM1L, NFKB1, TMPRSS2, F3, NFKBIA, ODC1, F11, RXRG, SLC6A4, VDAC1, SELL, BNIP3, CLU, ALDH1A3, CYP17A1, PRSS36, CHEK1, ALDH3A2, MDM2, HSF1, CAT, PRKCA, NPM1, GZMH, ENPEP, ADH1A, NOX4, LRP5, MTA3, RARA, TMPRSS13, SOD3, IRAK4, PLA2G4A, GFAP, NDUFB2, ADRB1, KLK1, PYY, STK11, SERPINE1, COLQ, CST6, GRIA1, ABCA1, OPRD1, NOS3, TMPRSS5, CDK4, GAB1, CHRM4, TNFSF11, HMGCR, ITGB3, KLK7, CCL27, MASP1, MYLK3, TNFRSF11B, GABRE, E2F1, CELA1, PRKCB, MMP8, SPDEF, TMPRSS6, COL6A1, HBA1, PTPN6, LRP8, HABP2, ERCC1, AKR1C3, TMPRSS9, GRIA2, RASA1, GRIN2D, ACR, UCP3, FLAD1, KLK2, PPARD, CACNA1S, PTPN11, MST1, GSK3B, KLK13, CDKN2A, NOS2, IL1A, CASP1, CSK, TMPRSS7, ANXA5, ERBB2, CDC25C
